Paper: PMC6597009
Source: Rummagene, which extracts columns of genes from supplementary tables. Genes are given as human symbols even where the study used another organism, and not in the table's order.

Column: v1.xml-TABLE_1-Marker
Genes (12): BCL11B, EOMES, GFAP, HOPX, MAP2, NKX2-1, PAX6, RBFOX3, SATB2, SOX2, SST, TBR1
